Paper: PMC11255362
Gene lists read by software from the paper's tables and supplementary files (Rummagene). Names were converted to human gene symbols, whatever the organism studied; row order is not kept.

Column: BLOODA_ADV-2023-012308-mmc1.xlsx-MPaC_vs_MPaCsc-Gene_Names
Genes (1785): AAAS AAK1 ABCA7 ABCC1 ABCC3 ABCC4 ABCF1 ABHD16A ABHD17A ABI1 ABI2 ABL1 ABL2 ABLIM1 ABLIM3 ACACA ACAP1 ACAP2 ACBD4 ACIN1 ACLY ACSS2 ACTB ACTL6A ACTR10 ADAM10 ADAM22 ADAM9 ADAMTS15 ADCY6 ADD1 ADD3 ADGRG1 ADORA2A ADRA2A AFAP1 AFAP1L2 AFTPH AGAP2 AGAP3 AGFG1 AGTPBP1 AGTRAP AHCYL2 AHNAK AHSG AK1 AKAP10 AKAP13 AKAP19 AKR7A2 AKT1 AKT1S1 AKT2 ALAD ALB ALDOA ALG3 ALS2 AMOTL1 AMPD2 ANAPC1 ANK1 ANK3 ANKIB1 ANKLE2 ANKRD13C ANKRD13D ANKRD27 ANKRD28 ANKRD33B ANKRD54 ANKS1A ANO6 ANP32A AP1M1 AP1S2 AP2M1 AP3B1 AP3D1 AP4B1 AP4E1 APBA2 APBA3 APBB1IP APOA4 APOBR APOE APOL1 ARAF ARAP1 ARCN1 ARF3 ARFGAP1 ARFGAP2 ARFGAP3 ARFGEF1 ARFGEF2 ARFIP1 ARHGAP1 ARHGAP10 ARHGAP15 ARHGAP17 ARHGAP18 ARHGAP21 ARHGAP25 ARHGAP30 ARHGAP32 ARHGAP35 ARHGAP4 ARHGAP45 ARHGAP5 ARHGAP6 ARHGDIB ARHGEF12 ARHGEF17 ARHGEF18 ARHGEF2 ARHGEF3 ARHGEF6 ARHGEF7 ARK2N ARL3 ARMC10 ARMCX3 ARPC1B ARPC5 ARPC5L ARPP19 ARRB1 ASAP1 ASAP2 ASAP3 ASMTL ASPH ASPSCR1 ATG16L1 ATG2B ATG4D ATG9A ATL1 ATP11A ATP11B ATP2A2 ATP2A3 ATP2B1 ATP5F1A ATP6V0A2 ATP7A ATP8A1 ATXN2 ATXN2L ATXN3 AUP1 AVEN AVPR1A AXIN1 BABAM1 BACH1 BAD BAG2 BAG4 BAG6 BANK1 BAZ1B BCAS3 BCKDHA BCKDK BCL10 BCL2L13 BCLAF1 BCR BET1 BET1L BICD2 BIN1 BIN2 BIRC6 BLOC1S4 BLTP1 BLTP2 BLTP3A BMP2K BNIP2 BNIP3 BNIP3L BORCS6 BRAF BRAP BRD3 BRSK1 BRWD3 BSG BTK BTN3A2 BZW1 C16orf54 C19orf33 C1orf116 C1orf198 C2CD2L C2CD5 C6orf47 C9orf40 CABLES1 CACHD1 CAD CALCOCO1 CALD1 CALM1 CAMK1 CAMK2D CAMK2G CAMSAP1 CANX CAP1 CAPN1 CAPN15 CARD6 CARHSP1 CARMIL1 CASKIN2 CASP2 CASS4 CAST CAVIN2 CBL CBX3 CC2D1A CC2D1B CCDC167 CCDC43 CCDC6 CCDC78 CCDC86 CCDC88A CCDC88C CCDC9 CCDC92 CCDC9B CCM2 CCND3 CCNT2 CCNY CCNYL1 CCRL2 CCZ1 CD226 CD2AP CD84 CD99 CD99L2 CDC23 CDC42BPA CDC42BPB CDC42EP3 CDC42SE1 CDH10 CDIP1 CDK14 CDK16 CDK17 CDKN1B CDS2 CEP131 CEP162 CEP170 CEP250 CEP41 CERT1 CETN2 CFAP410 CFL1 CHAMP1 CHCHD3 CHMP2B CHMP7 CIAPIN1 CIC CIRBP CIT CKAP5 CLASP1 CLASP2 CLCN6 CLDN3 CLDN5 CLEC16A CLEC2L CLIC1 CLINT1 CLIP1 CLIP2 CLN6 CLTA CLTC CLU CMIP CMTM4 CMTM6 CNKSR3 CNN2 CNNM3 CNNM4 CNOT1 CNOT2 CNST COG5 COL6A6 COPA COPB2 COQ8A CORO1A CORO7 COTL1 CPEB4 CPNE3 CRACD CRACR2A CRK CRKL CRTC3 CSNK1D CSNK1G1 CSNK1G3 CSRP1 CTDSPL CTHRC1 CTIF CTNNA1 CTNNB1 CTNND1 CTPS1 CTTN CUL3 CUX1 CXCR4 CXorf38 CYBRD1 CYFIP1 CYLD DAAM1 DAB2 DAG1 DAPP1 DARS1 DBN1 DBNL DCAF6 DCAF8 DCBLD1 DCLK2 DCLK3 DCP1A DCP1B DCTN4 DCTN6 DDHD2 DDI2 DDX17 DDX3X DDX3Y DEF6 DENND1B DENND2C DENND3 DENND4A DENND4B DENND4C DENND5A DENR DGKD DGKG DGKZ DHX29 DIAPH1 DICER1 DLG1 DLG4 DLGAP4 DMTN DMWD DMXL1 DNAJB1 DNAJB2 DNAJB4 DNAJB6 DNAJC1 DNAJC17 DNAJC5 DNAJC6 DNM1 DNM1L DNM3 DNPH1 DOCK1 DOCK10 DOCK11 DOCK2 DOCK5 DOCK6 DOCK7 DOCK8 DOK1 DOK2 DOK3 DPYSL2 DROSHA DSG1 DTD1 DTX3L DUSP22 DUSP28 DUT DYNC1H1 DYNC1I2 DYNC1LI1 DYNC1LI2 DYRK1A EBAG9 EDC3 EDC4 EDRF1 EEF1B2 EEF1D EEF2 EEIG2 EFNB1 EFR3A EFS EGF EHBP1 EHBP1L1 EHD1 EI24 EIF2B5 EIF3A EIF3B EIF3CL EIF3D EIF3G EIF3J EIF4A1 EIF4B EIF4EBP1 EIF4EBP2 EIF4ENIF1 EIF4G1 EIF4G2 EIF4G3 EIF4H EIF5B ELF1 ELMO1 ELP4 EMD EMILIN1 EML3 EML4 ENAH ENO1 ENSA EP400 EPB41 EPB41L3 EPG5 EPN1 EPRS1 EPS15 EPS15L1 ERBIN ERC1 ERMP1 ESAM ESYT1 ESYT2 EVA1B EVL EXOC1 EXOC2 EXOC3L4 EXOC7 EXOC8 F11R F13A1 F2R F2RL3 F5 FADD FAF1 FAM110A FAM117A FAM117B FAM120B FAM53C FASN FBXL20 FBXO4 FBXO42 FBXW8 FCER1G FCGR2A FCHO2 FER FERMT3 FES FEZ2 FGA FGB FGD3 FGD4 FGFR1OP2 FGG FHIP2B FHL1 FHL2 FHOD1 FIP1L1 FIS1 FKBP15 FKBP3 FKBP5 FLCN FLII FLNA FLNC FMNL1 FN1 FN3K FNBP1 FNBP1L FNTA FOXK1 FOXO1 FOXO3 FOXO4 FRMD3 FRMD4B FRMD8 FRY FRYL FTH1 FUNDC2 FXR2 FYB1 FYN FZD5 FZD6 G3BP1 G3BP2 G6PD GAB1 GAB2 GAB3 GABARAPL2 GAPDH GAPVD1 GARS1 GAS2L1 GATAD2A GBF1 GCSAML GDAP1 GFPT1 GIGYF1 GIGYF2 GIPC1 GIPC3 GIT1 GLCCI1 GMIP GMPS GNAI2 GNAS GNL1 GOLGA3 GOLGA4 GOLGB1 GOLPH3 GOPC GORASP2 GOSR1 GP1BA GP1BB GPATCH2 GPATCH8 GPD2 GPI GPN1 GPR155 GPS1 GPSM3 GPX1 GRAMD1A GRAP2 GRB10 GRB2 GRIPAP1 GRK2 GRK5 GRSF1 GSDMD GSK3A GSK3B GSN GSS GTPBP1 GTPBP2 GUCY1A1 GYS1 H1-3 H2AX H4C16 HABP4 HACD3 HARS2 HBA2 HBB HBS1L HCLS1 HDAC5 HDAC6 HDAC7 HDGF HDLBP HEATR5A HEATR5B HECTD1 HECTD4 HELZ HEPHL1 HERC1 HEXIM2 HLA-A HLA-B HLCS HNRNPA1L3 HNRNPAB HNRNPC HNRNPD HNRNPH1 HNRNPK HOOK3 HPS4 HPS5 HRNR HS1BP3 HSD17B4 HSP90AA1 HSP90AB1 HSPA1A HSPA4 HSPA8 HSPA9 HSPB1 HSPD1 HSPH1 HTATSF1 HTT HUWE1 HYAL3 HYCC1 HYCC2 ICAM2 IFI16 IFNAR2 IFNGR1 IGF2BP2 IGFBP1 IGFBP3 IGHMBP2 IKBKB IKBKG IKZF1 IL16 IL17RA IL6ST ILK INF2 INPP5B INPP5D INPPL1 IQGAP2 IQSEC2 IRAG1 IRAG2 IRF3 IRS1 IRS2 ISG20L2 ITGA2 ITGA2B ITGA6 ITGAL ITGB1 ITGB1BP1 ITGB3 ITPKB ITPR1 ITPR2 ITPRID2 ITSN1 ITSN2 JAM3 JCAD JMY JOSD1 JPT1 JPT2 KALRN KANK2 KAT6A KATNA1 KATNB1 KAZN KCMF1 KCNAB2 KCNE3 KCTD10 KHNYN KIAA0513 KIAA0930 KIDINS220 KIF13A KIF13B KIF16B KIF1B KIF2A KIFC3 KLC1 KLC2 KLC4 KMT2C KNG1 KPNA1 KRI1 KRIT1 KRT1 KRT13 KRT2 KSR1 KTN1 KXD1 LAMP2 LAMTOR1 LARP1 LARP1B LARP4B LASP1 LAT LAT2 LATS1 LATS2 LBR LCE3D LCE3E LCP1 LCP2 LEMD2 LGALSL LIMA1 LIMD1 LIMD2 LIMK1 LIMS1 LLGL1 LLGL2 LMBRD2 LMNA LMTK1 LNPEP LNPK LPAR5 LPIN2 LPIN3 LPP LRBA LRCH1 LRCH3 LRCH4 LRMDA LRRC47 LRRC7 LRRC8D LRRFIP1 LRRFIP2 LSM12 LSM14A LSP1 LSR LST1 LTB4R LTBP1 LUC7L2 LUZP1 LYAR LYN LYST M6PR MACC1 MACF1 MADD MAF1 MAGED2 MAP1A MAP1B MAP1S MAP2 MAP2K2 MAP2K4 MAP3K1 MAP3K11 MAP3K2 MAP3K4 MAP3K5 MAP3K6 MAP3K7 MAP3K8 MAP4 MAP4K1 MAP4K2 MAP4K4 MAP4K5 MAP7D1 MAPK1 MAPK14 MAPK8IP3 MAPKAP1 MAPKAPK2 MAPKBP1 MAPRE2 MARCHF2 MARF1 MARK2 MARK3 MARS1 MAST4 MATR3 MAVS MBP MCF2L MCTP1 MECP2 MED1 MFF MFSD2B MFSD6 MGLL MGMT MIA2 MICAL1 MICAL3 MICALL1 MICALL2 MIEF1 MIGA2 MINDY1 MINDY2 MINK1 MITF MKNK1 MMRN1 MOB1B MOB3C MON1B MPIG6B MPL MPP1 MPRIP MRTFA MSN MTCL1 MTDH MTFR1L MTHFR MTM1 MTMR10 MTMR12 MTMR14 MTMR2 MTMR3 MTMR6 MTPN MTSS1 MTSS2 MTX3 MVB12B MVD MYADM MYCBP2 MYCT1 MYH9 MYLK MYO18A MYO18B MYO1C MYO1E MYO1F MYO5A MYO9B N4BP1 NAA10 NAA30 NAA38 NAB1 NAGK NANS NAP1L1 NAPG NARS1 NBEAL2 NCBP3 NCK1 NCK2 NCKAP1 NCKAP5L NCKIPSD NCOA7 NCOR1 NDE1 NDEL1 NDRG1 NDUFB4 NDUFV3 NECAP2 NECTIN2 NEDD4 NEK1 NEK3 NEK7 NEK9 NELFE NEXN NF1 NF2 NFATC1 NFATC2 NFKB1 NFX1 NHEJ1 NHERF1 NIBAN1 NIPBL NLRX1 NME2 NMT1 NOP58 NPDC1 NPLOC4 NPTN NRBF2 NRBP1 NRDC NRGN NUCKS1 NUDC NUMA1 NUMB NUP133 OGFRL1 OPHN1 OPTN ORAI1 OSBP OSBPL11 OSBPL1A OSBPL3 OSBPL6 OSBPL7 OSBPL8 OSTM1 OTUD4 OTUD5 OTUD7B OXER1 OXR1 OXSR1 P2RX1 P2RY12 PA2G4 PABIR1 PABIR2 PACC1 PACS1 PACS2 PACSIN2 PAG1 PAGR1 PAK1 PAK2 PAK4 PALM2AKAP2 PAN2 PAN3 PANK2 PARD3 PARD6G PARG PARP10 PARP12 PARVB PASK PATL1 PAWR PAXX PBDC1 PCBP1 PCBP2 PCM1 PCNP PCNX3 PCSK9 PCTP PCYT1B PDAP1 PDCD4 PDE12 PDE3A PDE5A PDHA1 PDLIM1 PDLIM5 PDLIM7 PDPK1 PDS5B PDXDC1 PDZD2 PEA15 PEAK1 PEAR1 PECAM1 PEX1 PEX14 PEX16 PEX19 PFDN2 PFDN4 PFKP PFN1 PGM2 PGM2L1 PGRMC1 PGRMC2 PHACTR2 PHACTR3 PHACTR4 PHC3 PHKA2 PHKB PHKG2 PHLDB1 PI4K2A PI4KA PI4KB PIEZO1 PIK3C2A PIK3C3 PIK3CG PIK3R6 PIKFYVE PIP4P1 PIP4P2 PIP5K1B PIP5K1C PITPNM2 PKD2 PKM PKN1 PKN2 PKP1 PKP2 PLA2G4A PLCB2 PLCB3 PLCG1 PLCG2 PLEC PLEK PLEKHA2 PLEKHA3 PLEKHA5 PLEKHA7 PLEKHF2 PLEKHG2 PLEKHG3 PLEKHM1 PLEKHO1 PLEKHO2 PLG PLIN3 PLPP6 PLXDC2 PLXNA1 PLXNA4 PLXNB3 PML PMPCB PMVK PNPLA6 POLR2A POLR2M PPBP PPFIA1 PPFIBP1 PPIP5K2 PPM1B PPM1M PPME1 PPP1CA PPP1CB PPP1R11 PPP1R12A PPP1R12C PPP1R14A PPP1R18 PPP1R35 PPP1R3D PPP1R3E PPP1R7 PPP1R9B PPP2R5A PPP2R5B PPP2R5D PPP2R5E PPP3CB PPP6R1 PPP6R2 PPP6R3 PRDX6 PRF1 PRICKLE2 PRKAA1 PRKAB1 PRKAB2 PRKAR1A PRKAR2A PRKAR2B PRKCA PRKCB PRKCD PRKCH PRKCI PRKCQ PRKD2 PRKG1 PRKRA PROSER1 PROSER2 PRPSAP1 PRPSAP2 PRR12 PRR5 PRR5L PRRC2A PRRC2C PRRG1 PRUNE1 PRUNE2 PSD3 PSD4 PSEN1 PSEN2 PSIP1 PSMA3 PSMA5 PSMD1 PSMD2 PSMF1 PSMG1 PTAFR PTBP1 PTDSS1 PTDSS2 PTGER2 PTGER4 PTGES3 PTGIR PTK2 PTK7 PTPN1 PTPN11 PTPN12 PTPN18 PTPN3 PTPN6 PTPN7 PTPRA PTPRC PTPRJ PUM1 PUM2 PURA PURB PXK PYGL R3HDM1 R3HDM2 RAB10 RAB11A RAB11FIP2 RAB11FIP3 RAB12 RAB1A RAB1B RAB2B RAB30 RAB32 RAB33A RAB33B RAB37 RAB3D RAB3GAP2 RAB3IP RAB4B RAB5A RAB6B RAB7A RAB8A RABEP1 RABGAP1 RABGEF1 RABL6 RAD23A RAD23B RADIL RADX RAF1 RALBP1 RALGAPA1 RALGAPA2 RALGAPB RALGPS2 RALY RANBP1 RANBP3 RAP1B RAP1GAP2 RAPGEF2 RASA1 RASA3 RASAL2 RASAL3 RASGRP2 RASGRP3 RASSF2 RBM14 RBM15 RBM17 RBM25 RBM33 RBMXL1 RBSN RCSD1 REEP2 REEP4 RELCH REPS1 REPS2 RET RETREG2 RETREG3 RFLNB RFTN1 RGCC RGL2 RGS14 RGS18 RGS19 RGS6 RHBDD1 RHBDF2 RHEB RHOG RIC1 RICTOR RILP RILPL1 RILPL2 RIN3 RIOK3 RIPK1 RIPK2 RIPOR1 RIPOR2 RIPOR3 RMC1 RMDN3 RNF11 RNF123 RNF146 RNF214 RNF31 ROCK1 ROCK2 RPH3AL RPL12 RPS28 RPS3 RPS6KA1 RPS6KA3 RPS6KB1 RPS6KB2 RPS6KC1 RPTOR RRAGC RRBP1 RSRC2 RTN1 RTN4 RUBCN RUFY1 S100A9 SAMD14 SAMD4B SAMSN1 SAR1A SARS1 SAV1 SAXO6 SBDS SBF1 SCAMP1 SCAMP2 SCAMP3 SCAMP4 SCAP SCARF1 SCFD1 SCRIB SCRN2 SCYL2 SEC14L5 SEC16A SEC22B SEC31A SEC61A1 SEC61B SEC62 SELENOP SELP SELPLG SEMA4B SEMA4D SENP7 SEPTIN1 SEPTIN2 SEPTIN5 SEPTIN6 SEPTIN7 SEPTIN9 SERBP1 SERINC1 SERPINE1 SF1 SFT2D2 SGK3 SGPP1 SGTA SGTB SH2B3 SH2D4A SH3BGRL SH3BGRL3 SH3BP1 SH3BP2 SH3BP5 SH3BP5L SH3GL1 SH3KBP1 SH3PXD2A SH3PXD2B SHANK3 SHARPIN SHKBP1 SHROOM4 SIGLEC12 SIK3 SIPA1 SIPA1L3 SIRPA SIRT2 SKAP2 SKI SKIC2 SLA SLA2 SLAIN2 SLAMF6 SLC12A2 SLC12A6 SLC12A7 SLC16A7 SLC1A1 SLC20A2 SLC23A2 SLC25A46 SLC2A3 SLC30A3 SLC30A6 SLC35A5 SLC35D3 SLC35H1 SLC44A1 SLC45A4 SLC4A1 SLC4A2 SLC9A1 SLC9A9 SLK SLX4 SMAD5 SMAP2 SMARCA5 SMC3 SMC4 SMCR8 SMG8 SMIM1 SMTN SNAP23 SNAP29 SNAPIN SNCA SND1 SNN SNPH SNRK SNTB1 SNTB2 SNX16 SNX17 SNX2 SNX24 SNX29 SNX9 SORT1 SOS1 SOS2 SP140 SPAG9 SPAST SPATA2L SPECC1 SPECC1L SPEM2 SPIRE1 SPN SPRED2 SPRY2 SPRY3 SPTAN1 SPTB SPTBN1 SQSTM1 SRC SRGAP2 SRGN SRRM1 SRRM2 SRSF1 SRSF4 SRSF7 SRSF9 SSBP1 SSH1 SSH2 SSH3 STAM STAMBPL1 STARD13 STARD3NL STARD8 STAT3 STAT5A STAT5B STEAP3 STIM1 STIM2 STIP1 STK10 STK11 STK11IP STK25 STK26 STK3 STK32C STK38 STK39 STK4 STMN1 STOM STOML2 STON2 STRIP1 STRIP2 STRN STT3B STUB1 STUM STX11 STX12 STX4 STX5 STX6 STX7 STXBP2 STXBP5 SUGT1 SVIL SYAP1 SYK SYNE1 SYNJ1 SYNRG SYTL4 SZRD1 SZT2 TAB2 TAB3 TACC1 TACC3 TADA3 TAGLN2 TALDO1 TANK TAOK1 TAOK3 TARS1 TAX1BP1 TBC1D1 TBC1D10B TBC1D10C TBC1D14 TBC1D15 TBC1D22A TBC1D22B TBC1D23 TBC1D25 TBC1D5 TBC1D9B TBCB TBK1 TBXA2R TC2N TCEA1 TCF20 TCP1 TDRP TEC TECPR2 TELO2 TERF2IP TESK1 TESK2 TET2 TEX2 TEX264 TFG TGFB1I1 THBS1 THRAP3 TJAP1 TJP1 TJP2 TLE3 TLL2 TLN1 TLN2 TMBIM1 TMC8 TMCC1 TMCC2 TMEM11 TMEM115 TMEM163 TMEM179B TMEM184B TMEM245 TMEM40 TMEM63A TMEM63B TMEM82 TMEM9 TMEM94 TMIGD2 TMOD3 TMPO TMSB4X TMX1 TNFAIP3 TNFRSF14 TNIK TNIP1 TNIP2 TNK2 TNRC6C TNS1 TOM1 TOM1L1 TOM1L2 TOMM70 TOP2B TOR1AIP1 TOR4A TP53BP1 TP53RK TPD52L2 TPI1 TPM3 TPM4 TPMT TPRN TRAF7 TRAFD1 TRAK2 TRAPPC10 TRAPPC12 TRAPPC14 TRAPPC9 TREML1 TREX1 TRIM25 TRIM3 TRIP10 TRIP12 TRIP4 TRMT1 TRPC6 TRPM7 TSC1 TSC2 TSC22D3 TSC22D4 TSG101 TSPAN32 TSSC4 TTC7B TTLL12 TTYH3 TUBA1A TUBA4A TUBB TUBB1 TUT4 TVP23B TWF2 TXLNA TXNL1 U2AF2 UBA1 UBAC1 UBAP1 UBAP2L UBASH3B UBE2E3 UBE2F UBE2J1 UBE2O UBE4B UBL7 UBN1 UBR1 UBR2 UBR4 UBXN1 UBXN2A UBXN2B UBXN6 UCHL3 UCK1 UFD1 UFL1 UGP2 UIMC1 ULK1 ULK3 UNC13B UNC13D UNC45A UNKL USP14 USP15 USP24 USP31 USP32 USP4 USP47 USP5 USP6NL USP7 USP8 USP9X UTRN UVRAG VAMP3 VAMP5 VAMP8 VAPB VASP VAV3 VCL VCPIP1 VDAC1 VDAC2 VEPH1 VGLL4 VIM VIPAS39 VIRMA VPS11 VPS13A VPS13C VPS13D VPS18 VPS26B VPS37A VPS50 VPS51 VPS54 VPS9D1 VSIR VTI1B VTN WAC WAPL WAS WASF1 WASF2 WASF3 WASHC2A WASHC2C WBP1L WDFY3 WDR11 WDR13 WDR20 WDR26 WDR37 WDR44 WDR59 WDR62 WDR7 WDR77 WDR81 WDR91 WDTC1 WIPF1 WIPF2 WIPI2 WNK1 WRNIP1 WWP2 XK XPO1 XPR1 YIPF1 YKT6 YOD1 YTHDC2 YWHAG YWHAZ ZC3H12C ZC3H15 ZC3H18 ZC3HAV1 ZC3HAV1L ZDHHC20 ZDHHC5 ZFAND2B ZFP36 ZFPM1 ZFYVE19 ZFYVE26 ZFYVE27 ZMYM3 ZMYND8 ZNF185 ZNF530 ZNF550 ZNF644 ZNF784 ZNRF2 ZSWIM8 ZYX ZZEF1

Column: BLOODA_ADV-2023-012308-mmc2.xlsx-sheet1-Gene_Names
Genes (272): ABCF1 ABI1 ACLY ADD1 AKAP13 AKT1S1 ANAPC1 ANKRD28 AP2M1 ARHGAP15 ARHGEF2 ARHGEF6 ARMC10 ARPC5 ARPP19 ARRB1 BABAM1 BAD BAG2 BCL10 BRAF BTK CABLES1 CAD CAMK1 CAMK2G CANX CARHSP1 CBX3 CCDC6 CCM2 CCNY CDC23 CDK16 CDKN1B CEP131 CFL1 CIC CORO1A CRK CTNND1 CTTN DAB2 DBN1 DCBLD1 DCTN6 DENND3 DMTN DNAJC6 DNM1 DNM1L DOK1 DPYSL2 DROSHA DTD1 DYRK1A EDC3 EEF1D EEF2 EIF3A EIF4B EIF4EBP1 EIF4G1 EIF4G2 EIF4G3 EMD EML3 EML4 ENSA EPS15 EXOC7 F11R F5 FADD FAF1 FBXL20 FBXO4 FCER1G FER FES FGA FHOD1 FLCN FLII FLNA FOXO1 FOXO3 FOXO4 FYN GAPVD1 GAS2L1 GFPT1 GOLGA4 GPS1 GPSM3 GRAP2 GRB10 GRK2 GYS1 HDAC5 HDAC6 HDAC7 HLA-A HNRNPC HNRNPH1 HNRNPK HSP90AA1 HSP90AB1 HSPA1A HSPB1 HTT IGFBP1 ILK IRF3 IRS2 JPT2 KATNA1 KIF13B KLC4 KSR1 LARP1 LASP1 LCP1 LIMA1 LIMD1 LMNA LSP1 LYN MACF1 MAF1 MAP3K5 MAP4 MAPK1 MAPK14 MAPK8IP3 MAPKAPK2 MARK2 MARK3 MARS1 MECP2 MFF MKNK1 MOB1B MTHFR MVD MYCBP2 MYH9 MYLK NAGK NCK1 NCKAP5L NDRG1 NEK7 NF2 NFATC1 NHERF1 NME2 NRBF2 NUCKS1 OTUD5 PAK2 PARD3 PATL1 PAWR PCBP2 PDCD4 PDE3A PDHA1 PDPK1 PEA15 PECAM1 PIKFYVE PKN1 PKN2 PLCB3 PLCG1 PLEC PLEK PML PPME1 PPP1CA PPP1R12A PPP1R12C PPP1R14A PPP1R7 PPP2R5A PPP2R5D PPP6R2 PRKAA1 PRKAB1 PRKAR1A PRKAR2B PRKCA PRKCD PRKCQ PRKD2 PROSER2 PTGES3 PTK2 PTPN1 PTPN11 PTPN12 PTPN6 PTPN7 RAB10 RAB8A RABEP1 RAF1 RALGAPA2 RALY RASGRP2 REPS2 RICTOR RIPK1 RIPK2 ROCK1 ROCK2 RPS3 RPS6KB1 RPTOR RRAGC S100A9 SAV1 SCRIB SEPTIN1 SEPTIN2 SF1 SHARPIN SIK3 SIRT2 SLAIN2 SLC12A2 SLC12A6 SLC9A1 SMC3 SNAPIN SNCA SNX17 SORT1 SOS1 SPAST SQSTM1 SRC SSH1 SSH3 STAT3 STAT5A STIM1 STK4 STMN1 TAGLN2 TBK1 TBXA2R TERF2IP TLN1 TMIGD2 TRPM7 TSC2 U2AF2 UBAP2L UBXN2B ULK3 USP24 VASP VCPIP1 VIM WDR62 WDR77 WIPF1 WNK1 XPO1 YWHAZ

Column: BLOODA_ADV-2023-012308-mmc2.xlsx-sheet1-GENE
Genes (168): AAK1 ABL1 AKT1 AKT2 AKT3 ALK ARAF ATM ATR AURKA AURKB AXL BMP2K BRAF BRSK1 BRSK2 BTK BUB1 CAMK1 CAMK1G CAMK2A CAMK2B CAMK2D CAMK2G CAMK4 CAMKK1 CAMKK2 CDC7 CDK1 CDK12 CDK14 CDK16 CDK2 CDK4 CDK5 CDK6 CHEK1 CSNK1A1 CSNK1E CSNK1G1 CSNK1G2 CSNK1G3 CSNK2A1 CSNK2A2 CSNK2B DAPK3 DYRK1A DYRK2 DYRK3 EEF2K FER FES FYN GRK5 GSK3A GSK3B HIPK1 HIPK2 IKBKB ILK INSR IRAK1 ITK LCK LIMK1 LIMK2 LMTK2 LRRK2 LYN MAP2K1 MAP2K3 MAP2K4 MAP2K6 MAP2K7 MAP3K1 MAP3K11 MAP3K5 MAP3K6 MAP3K7 MAP3K8 MAP4K3 MAPK1 MAPK11 MAPK12 MAPK13 MAPK14 MAPK3 MAPK7 MAPK8 MAPK9 MAPKAPK2 MAPKAPK3 MARK2 MARK3 MELK MKNK2 MTOR NEK2 NEK6 NEK9 NLK NUAK1 OXSR1 PAK1 PAK2 PDK1 PDK2 PDK3 PDK4 PDPK1 PIM1 PKN1 PLK1 PLK4 PNCK PRKAA1 PRKAA2 PRKAB1 PRKACA PRKAG2 PRKCA PRKCB PRKCD PRKCE PRKCH PRKCI PRKCQ PRKCZ PRKD1 PRKD2 PRKD3 PRKDC PRKG1 PRKG2 RAF1 RET RIPK2 ROCK1 ROCK2 RPS6KA1 RPS6KA3 RPS6KA5 RPS6KB1 RPS6KB2 SGK1 SGK2 SGK3 SIK2 SRC STK11 STK24 STK25 STK3 STK38 STK39 STK4 SYK TBK1 TESK1 TRPM7 TTK UHMK1 ULK1 ULK2 ULK3 WNK1 WNK2 WNK3

Column: BLOODA_ADV-2023-012308-mmc2.xlsx-sheet1-KINASE
Genes (119): AAK1 ALK ARAF ATM ATR AURKB AXL BMP2K BRAF BRSK2 BUB1 CAMK1G CAMK2A CAMK2B CAMK2D CAMK2G CAMK4 CAMKK1 CAMKK2 CDC7 CDK1 CDK12 CDK14 CDK16 CDK2 CDK4 CDK5 CDK6 CSNK2A1 CSNK2A2 CSNK2B DAPK3 DYRK1A DYRK2 DYRK3 EEF2K GRK5 GSK3A GSK3B HIPK1 HIPK2 IKBKB ILK INSR IRAK1 ITK LIMK1 LIMK2 LRRK2 LYN MAP2K1 MAP2K3 MAP2K4 MAP2K6 MAP2K7 MAP3K1 MAP3K11 MAP3K5 MAP3K6 MAPK1 MAPK11 MAPK3 MAPK7 MAPK8 MAPK9 MAPKAPK2 MAPKAPK3 MARK2 MARK3 MELK MST1 NEK2 NEK6 NEK9 NLK OSR1 PAK1 PAK2 PDK1 PDK2 PKN1 PLK1 PLK4 PRKACA PRKCA PRKCB PRKCD PRKCE PRKCI PRKD1 PRKD2 PRKD3 PRKDC PRKG1 PRKG2 RAF1 RIPK2 ROCK1 ROCK2 RPS6KA3 RPS6KA5 SGK1 SGK2 SGK3 SIK2 STK11 STK24 STK25 STK3 TBK1 TESK1 TTK UHMK1 ULK1 ULK2 ULK3 WNK1 WNK2 WNK3

Column: BLOODA_ADV-2023-012308-mmc2.xlsx-sheet1-SUBSTRATE
Genes (216): ABCF1 ACLY ADD1 AKAP13 AKT1S1 ANKRD28 AP2M1 ARHGAP15 ARHGEF2 ARHGEF6 ARMC10 ARPC5 ARPP19 ARRB1 BABAM1 BAD BAG2 BRAF CABLES1 CAD CAMK2G CARHSP1 CBX3 CCDC6 CCM2 CCNY CDC23 CDK16 CEP131 CRK CTNND1 DAB2 DBN1 DCBLD1 DENND3 DMTN DNAJC6 DOK1 DPYSL2 DROSHA DTD1 DYRK1A EDC3 EEF1D EEF2 EIF3A EIF4B EIF4G2 EIF4G3 EMD EML3 EML4 ENSA EPS15 EXOC7 F2RL3 FADD FAF1 FBXL20 FBXO4 FCER1G FGA FHOD1 FLCN FLII FLNA FOXO1 FOXO3 FOXO4 GAPVD1 GAS2L1 GOLGA4 GPS1 GPSM3 GRAP2 GRB10 GRK2 GYS1 HDAC5 HDAC6 HDAC7 HLA-A HSP90AA1 HSP90AB1 HSPA1A IGFBP1 ILK IRF3 IRS2 KATNA1 KIF13B KLC4 KSR1 LASP1 LIMD1 LSP1 LYN MACF1 MAF1 MAP3K5 MAP4 MAPK1 MAPK8IP3 MAPKAPK2 MARK2 MARK3 MECP2 MFF MOB1B MST1 MTHFR MVD MYCBP2 MYH9 MYLK NAGK NCK1 NCKAP5L NDRG1 NEK7 NFATC1 NHERF1 NME2 NRBF2 NUCKS1 OTUD5 PAK2 PARD3 PATL1 PDCD4 PDE3A PDHA1 PDK1 PEA15 PECAM1 PIKFYVE PKN1 PKN2 PLCB3 PLCG1 PLEK PML PPME1 PPP1CA PPP1R12A PPP1R12C PPP1R14A PPP1R7 PPP2R5A PPP2R5D PPP6R2 PRKCA PRKCD PRKD2 PROSER2 PTK2 PTPN1 PTPN12 PTPN6 RAB10 RAB8A RABEP1 RAF1 RALGAPA2 RALY RASGRP2 REPS2 RICTOR RIPK1 RIPK2 ROCK1 ROCK2 RPS3 RRAGC S100A9 SAV1 SEPTIN1 SF1 SHARPIN SIK3 SIRT2 SLAIN2 SLC12A2 SLC12A6 SLC9A1 SMC3 SNAPIN SNCA SNX17 SORT1 SOS1 SPAST SQSTM1 SSH1 SSH3 STAT3 STAT5A STIM1 STMN1 TAGLN2 TBK1 TBXA2R TERF2IP TMIGD2 TSC2 U2AF2 UBAP2L UBXN2B ULK3 USP24 VASP VCPIP1 WDR62 WDR77 WIPF1 WNK1

Column: BLOODA_ADV-2023-012308-mmc2.xlsx-sheet1-SUB_GENE
Genes (272): ABCF1 ABI1 ACLY ADD1 AKAP13 AKT1S1 ANAPC1 ANKRD28 AP2M1 ARHGAP15 ARHGEF2 ARHGEF6 ARMC10 ARPC5 ARPP19 ARRB1 BABAM1 BAD BAG2 BCL10 BRAF BTK CABLES1 CAD CAMK1 CAMK2G CANX CARHSP1 CBX3 CCDC6 CCM2 CCNY CDC23 CDK16 CDKN1B CEP131 CFL1 CIC CORO1A CRK CTNND1 CTTN DAB2 DBN1 DCBLD1 DCTN6 DENND3 DMTN DNAJC6 DNM1 DNM1L DOK1 DPYSL2 DROSHA DTD1 DYRK1A EDC3 EEF1D EEF2 EIF3A EIF4B EIF4EBP1 EIF4G1 EIF4G2 EIF4G3 EMD EML3 EML4 ENSA EPS15 EXOC7 F11R F5 FADD FAF1 FBXL20 FBXO4 FCER1G FER FES FGA FHOD1 FLCN FLII FLNA FOXO1 FOXO3 FOXO4 FYN GAPVD1 GAS2L1 GFPT1 GOLGA4 GPS1 GPSM3 GRAP2 GRB10 GRK2 GYS1 HDAC5 HDAC6 HDAC7 HLA-A HNRNPC HNRNPH1 HNRNPK HSP90AA1 HSP90AB1 HSPA1B HSPB1 HTT IGFBP1 ILK IRF3 IRS2 JPT2 KATNA1 KIF13B KLC4 KSR1 LARP1 LASP1 LCP1 LIMA1 LIMD1 LMNA LSP1 LYN MACF1 MAF1 MAP3K5 MAP4 MAPK1 MAPK14 MAPK8IP3 MAPKAPK2 MARK2 MARK3 MARS1 MECP2 MFF MKNK1 MOB1B MTHFR MVD MYCBP2 MYH9 MYLK NAGK NCK1 NCKAP5L NDRG1 NEK7 NF2 NFATC1 NHERF1 NME2 NRBF2 NUCKS1 OTUD5 PAK2 PARD3 PATL1 PAWR PCBP2 PDCD4 PDE3A PDHA1 PDPK1 PEA15 PECAM1 PIKFYVE PKN1 PKN2 PLCB3 PLCG1 PLEC PLEK PML PPME1 PPP1CA PPP1R12A PPP1R12C PPP1R14A PPP1R7 PPP2R5A PPP2R5D PPP6R2 PRKAA1 PRKAB1 PRKAR1A PRKAR2B PRKCA PRKCD PRKCQ PRKD2 PROSER2 PTGES3 PTK2 PTPN1 PTPN11 PTPN12 PTPN6 PTPN7 RAB10 RAB8A RABEP1 RAF1 RALGAPA2 RALY RASGRP2 REPS2 RICTOR RIPK1 RIPK2 ROCK1 ROCK2 RPS3 RPS6KB1 RPTOR RRAGC S100A9 SAV1 SCRIB SEPTIN1 SEPTIN2 SF1 SHARPIN SIK3 SIRT2 SLAIN2 SLC12A2 SLC12A6 SLC9A1 SMC3 SNAPIN SNCA SNX17 SORT1 SOS1 SPAST SQSTM1 SRC SSH1 SSH3 STAT3 STAT5A STIM1 STK4 STMN1 TAGLN2 TBK1 TBXA2R TERF2IP TLN1 TMIGD2 TRPM7 TSC2 U2AF2 UBAP2L UBXN2B ULK3 USP24 VASP VCPIP1 VIM WDR62 WDR77 WIPF1 WNK1 XPO1 YWHAZ

Column: BLOODA_ADV-2023-012308-mmc3.xlsx-sheet1-Kinase_Gene
Genes (172): AAK1 ABL1 AKT1 AKT2 AKT3 ALK ARAF ATM ATR AURKA AURKB AXL BLVRA BMP2K BRAF BRSK1 BRSK2 BTK BUB1 CAMK1 CAMK1G CAMK2A CAMK2B CAMK2D CAMK2G CAMK4 CAMKK1 CAMKK2 CDC7 CDK1 CDK12 CDK14 CDK16 CDK2 CDK4 CDK5 CDK6 CHEK1 CIT CSNK1A1 CSNK1E CSNK1G1 CSNK1G2 CSNK1G3 CSNK2A1 CSNK2A2 CSNK2B DAPK3 DYRK1A DYRK2 DYRK3 EEF2K FER FES FYN GRK5 GSK3A GSK3B HIPK1 HIPK2 IKBKB ILK INSR IRAK1 ITK LCK LIMK1 LIMK2 LMTK2 LRRK2 LYN MAP2K1 MAP2K3 MAP2K4 MAP2K6 MAP2K7 MAP3K1 MAP3K11 MAP3K5 MAP3K6 MAP3K7 MAP3K8 MAP4K3 MAPK1 MAPK11 MAPK12 MAPK13 MAPK14 MAPK3 MAPK7 MAPK8 MAPK9 MAPKAPK2 MAPKAPK3 MARK2 MARK3 MASTL MELK MKNK2 MTOR MYLK NEK2 NEK6 NEK9 NLK NUAK1 OXSR1 PAK1 PAK2 PDK1 PDK2 PDK3 PDK4 PDPK1 PIM1 PKN1 PLK1 PLK4 PNCK PRKAA1 PRKAA2 PRKAB1 PRKACA PRKAG2 PRKCA PRKCB PRKCD PRKCE PRKCH PRKCI PRKCQ PRKCZ PRKD1 PRKD2 PRKD3 PRKDC PRKG1 PRKG2 RAF1 RET RIPK2 ROCK1 ROCK2 RPS6KA1 RPS6KA3 RPS6KA5 RPS6KB1 RPS6KB2 SGK1 SGK2 SGK3 SIK2 SRC STK11 STK24 STK25 STK3 STK38 STK39 STK4 SYK TBK1 TESK1 TRPM7 TTK UHMK1 ULK1 ULK2 ULK3 WNK1 WNK2 WNK3
